Paper: PMC7894003
Gene lists read by software from the paper's tables and supplementary files (Rummagene). Names were converted to human gene symbols, whatever the organism studied; row order is not kept.

Column: CAS-112-550-s002.xlsx-ABC-Transporter-Table_S1_List_of_ABC_transporter-specific_primers_used_in_the_study
Caption: The cell lines used in this study are shown in Table **S1**  Table S1  Click here for additional data file
Genes (48): ABCA4, ABCB11, ABCC4, CFTR, ABCB4, ABCB1, ABCC2, ABCD2, ABCD1, ABCD4, ABCE1, ABCA3, ABCC11, ABCB10, ABCA9, ABCA5, ABCG4, ABCC5, ABCD3, ABCA2, ABCA10, ABCA12, ABCB7, ABCB8, ABCA8, TAP1, ABCA1, ABCC9, ABCF1, ABCC12, ABCC10, ABCB9, ABCC6, TAP2, ABCC1, ABCG8, ABCB6, ABCG2, ABCF2, ABCC3, ABCA6, ABCB5, ABCA13, ABCF3, ABCG1, ABCG5, ABCA7, ABCC8
